Paper: PMC8214273
Gene lists read by software from the paper's tables and supplementary files (Rummagene). Names were converted to human gene symbols, whatever the organism studied; row order is not kept.

Column: 12885_2021_Article_8351.nxml--Gene
Caption: Cox proportional hazard regression and dimensional-reduction analysis by performing LASSO regression analysis to these 1**3**  Univariate Cox regression analysis result of 11 genes in the training setCDX2PON1ADH4RBP2LCATGALLPACYP19A1GASTSSTUGT1A8
Genes (11): LCAT UGT1A8 CDX2 PON1 RBP2 GAST ADH4 LPA GAL SST CYP19A1
